Gene lists read by software from the paper's tables and supplementary files (Rummagene). Names were converted to human gene symbols, whatever the organism studied; row order is not kept.

Genes (579): AADAC, ABCC8, ABCD1, ABCG2, ABHD2, ABL1, ACTA2, ACTR3, ACVR2B, ADAM22, ADAMTS10, ADCY8, ADISSP, AFG2A, AGA, AGR2, AGTPBP1, AIMP2, AIRIM, AK2, AKT2, ALDOC, ALG6, ANGPTL5, ANKRD6, ANTKMT, ANXA4, APOA4, AQP12A, ARHGEF9, ARPC3, ASB2, ATAD3A, ATG2A, ATP1B3, ATP5F1B, ATP5F1D, ATP5F1E, ATP5MC2, ATP5MC3, ATP5MF, ATP5MG, ATP5MK, ATP6AP2, ATP6V0E2, ATP6V1C1, ATP6V1H, AVP, B4GALT5, BAALC, BBS4, BCKDK, BCL11A, BCL2, BCL9L, BLCAP, BLOC1S6, BNIP3L, BNIPL, BORCS6, BRK1, BSCL2, BTG2, BUB3, BUD31, C1QBP, C1QL2, C1QTNF7, CACNG2, CAMLG, CARHSP1, CBLL1, CCDC13, CCDC6, CCL21, CCNK, CCT4, CDC27, CDK16, CDK17, CELA1, CELA2A, CELSR2, CEP43, CERS4, CERT1, CGN, CHCHD2, CHMP1A, CHRNA3, CLOCK, CLTA, CLTRN, CMKLR2, CNGA1, COA5, COMMD3, COMMD7, COPS9, COQ10B, CORT, COTL1, COX5A, COX6A1, COX6C, COX7A2, COX8A, CPOX, CRIP1, CRTC3, CRYAA, CRYBA2, CRYBA4, CRYBB1, CRYBB2, CRYGA, CSF1R, CSHL1, CSNK2A3, CSNK2B, CTDSPL, CTNNBIP1, CTRB2, CTRL, CXCR4, CYCS, DACT1, DAGLB, DAP, DBN1, DCAF7, DCUN1D1, DDX47, DEAF1, DGKE, DHDH, DHRS2, DHX32, DLGAP1, DNAJB9, DOC2B, DOHH, DPP4, DPP9, DR1, DRC3, DUSP23, EEF1D, EFEMP1, EGFR, EIF3D, EIF3E, EIF5AL1, ELF1, ELOC, EMC4, EMX2, ENOX2, EPHB3, EPS8, ERG, ERP44, EXT1, FAM13A, FAM32A, FAXC, FBH1, FBN3, FBXL20, FBXL3, FBXO28, FBXO7, FEN1, FEZ2, FHIP1A, FHIP2B, FKBP1A, FOXL2, FRMD4A, FRMD7, FTMT, FUT8, GABARAP, GABARAPL2, GABBR2, GABRR1, GAPDHS, GCSH, GNAS, GNG5, GNG7, GOLGA7, GPI, GPR155, GPX1, GRAMD2A, GRID1, GRIN2B, GRINA, GRM1, GTF2H5, H1-0, H2AZ2, H3-3A, HADHB, HELZ2, HERPUD1, HINFP, HIPK3, HOXA9, HRAS, HTR2C, HTRA1, ID1, IGF1R, IGF2BP2, IGSF3, IGSF8, ILDR1, ILRUN, INSM1, IRX1, ISCU, IVNS1ABP, JKAMP, JPT2, KATNB1, KBTBD7, KCNA4, KCNC3, KCNH3, KEAP1, KHDC4, KHNYN, KLF12, KLF2, KLHL24, KRT17, LAMP1, LARP1, LDHB, LENEP, LHX5, LIM2, LRATD2, LRFN3, LRIG3, LRRC20, LRRC4B, LRRK2, LRRN1, LSM2, LSM4, LSM6, LSM8, LYSMD4, LYST, LYZL2, MAP2K4, MAP3K12, MAST1, MAU2, MBL2, MDH2, MED6, MEFV, MEIS1, MEX3B, MFAP4, MGST1, MIER2, MMGT1, MMP14, MOB4, MOSPD2, MRPL13, MRPL32, MRPL36, MRPL55, MRPS18C, MRPS21, MRTFB, MT-ATP6, MT-CO2, MT-CO3, MT-ND2, MTHFD1L, MYCBP, MYL12B, MYL7, MYLIP, MYO18A, NAA10, NAA20, NDFIP1, NDST2, NDUFA1, NDUFA10, NDUFA2, NDUFA5, NDUFAB1, NDUFB2, NDUFB7, NDUFB8, NDUFB9, NDUFS3, NDUFS4, NDUFS7, NDUFV1, NDUFV2, NEDD8, NET1, NFYB, NHP2, NICOL1, NIT2, NLGN4X, NLRP3, NMBR, NOD2, NR4A1, NRGN, NUP155, NUP37, NXPH1, OAF, OCM, ODAD3, OSBP, OSGIN1, PA2G4, PABIR1, PANK2, PAX9, PCDH17, PCNX3, PDHA1, PDPR, PDZD7, PELI1, PFN1, PHLDB2, PHLPP1, PIK3CA, PIK3R4, PIP5K1B, PIP5K1C, PITHD1, PITPNM3, PLAC8L1, PLCE1, PLD3, PLK1, PLPP2, PLPP7, PMCH, PNP, PNPLA3, POGZ, PPA1, PPARGC1A, PPDPF, PPFIA1, PPIL1, PPM1B, PPP1R15B, PPP1R21, PPP2R1A, PRDX1, PRDX3, PRICKLE1, PRKAA2, PRKCH, PRKCI, PRRG4, PRSS1, PRSS2, PRSS27, PSMA6, PTBP1, PTGFRN, PTGS2, PTK2B, PUM1, PXN, RAB1B, RAB36, RABEP1, RACK1, RALB, RAVER2, RBX1, RETSAT, RGR, RHOC, RHPN2, RIOX2, RLBP1, RLN3, RNASEK, RNASET2, RNF220, RNF7, RPGRIP1L, RPL12, RPL18, RPL22, RPL22L1, RPL23, RPL26, RPL27, RPL30, RPL31, RPL32, RPL34, RPL36A, RPL7, RPL7A, RPLP0, RPS10-NUDT3, RPS12, RPS13, RPS15, RPS17, RPS18, RPS19, RPS20, RPS21, RPS23, RPS26, RPS27, RPS28, RPS29, RPS3, RPS4X, RPS5, RPS7, RPS9, RRAGA, RS1, RTEL1, S100A4, SACK1C, SAP130, SAT1, SCD, SCOC, SCUBE2, SEC61G, SEL1L, SELENOF, SELENOT, SENP7, SERF1A, SH3TC2, SHANK3, SHISA9, SHQ1, SHROOM1, SIDT2, SLC19A1, SLC22A4, SLC24A5, SLC25A22, SLC25A3, SLC25A37, SLC36A4, SLC39A9, SLC45A2, SLC48A1, SLC4A10, SLC7A4, SLC8A1, SLIT1, SMCR8, SMIM13, SMIM14, SNAPC2, SNCB, SNRNP40, SNRPD1, SNRPD3, SNRPE, SNRPN, SNX18, SP1, SPIN1, SPINK4, SPNS2, SRGAP1, SRSF3, SSR1, SSR4, STARD10, STEAP4, STK17B, SUMO3, SUN1, TAB1, TACR3, TAF4, TBC1D16, TENM1, TENM3, TFRC, TGFBR2, TGM1, TIMM17B, TIMM9, TKTL2, TLCD4, TM6SF2, TMCC2, TMED9, TMEM147, TMEM161B, TMEM167A, TMEM167B, TMEM175, TMEM203, TMEM256, TMEM258, TMEM33, TMEM47, TMEM67, TNFRSF10B, TNNI2, TOLLIP, TOMM20, TOMM6, TOP1MT, TP53INP1, TPK1, TPRA1, TPT1, TRIM3, TRIM36, TRIM44, TRIM54, TRPS1, TSC22D4, TSEN54, TSPAN3, TTC39A, TUBA1A, TUBA1C, TUBA4A, TULP3, TUT7, TXN2, UBA52, UBALD1, UBE2N, UBL4A, UBL7, UCK2, UNC119, UNC5B, UQCC3, USF2, UTRN, VDAC2, VPS26A, VPS37B, VPS72, WDR5, WDR59, XKR4, YTHDC2, ZBTB14, ZBTB22, ZBTB7B, ZC3H12B, ZEB1, ZFYVE16, ZHX2, ZMAT3, ZNF367, ZNF618
Column: elife-69795-fig5-data2.xlsx-Annotations_MTZ_CBE-Gene_Symbol
Caption: GO analysis.-CBE/control vs MTZ/control annotations.-CBE/control vs MTZ/control pathway enrichment. -CBE+ olm/CBE vs MTZ+ olm/MTZ annotations. -CBE+ olm/CBE vs MTZ+ olm/MTZ pathway enrichment

Genes (392): ABL1, ACVR2B, ADISSP, AGTPBP1, AIRIM, AK2, AKAP9, AKT1, ALDOA, ALDOC, APBB2, APOD, AQP12A, ARHGAP39, ARHGDIB, ARHGEF9, ARL2, ARPC3, ASPSCR1, ATG13, ATG2A, ATP1B3, ATP5F1D, ATP5F1E, ATP5MC2, ATP5MC3, ATP5MG, ATP6AP2, ATP6V1B1, AVP, BCKDK, BCL11A, BCOR, BLCAP, BLOC1S3, BLOC1S6, BNIP3, BRK1, BTG1, BUD31, C1QL2, CACNA1C, CAMLG, CAPRIN1, CARHSP1, CCDC136, CCNG1, CCT4, CCT5, CD63, CDC27, CDC42SE1, CDK16, CDKN1B, CEBPB, CELA2A, CEP43, CERS2, CERS4, CES1, CHCHD2, CKM, CLDN9, CNOT8, COX20, COX4I2, COX5A, COX6A1, COX6C, COX7A2, COX8A, CPA1, CREBRF, CRTC3, CRYAA, CRYBA2, CRYBB1, CRYBB2, CRYGA, CRYGC, CRYGN, CSHL1, CSRNP1, CTDSPL, CTNND2, CTRB2, CTRL, CYC1, DAD1, DBN1, DCHS1, DCUN1D1, DDX47, DEGS1, DHDH, DHX32, DLG3, DLG4, DLGAP1, DNASE1, DOHH, DPM2, DUSP10, DYNLRB1, EFNA3, EI24, EIF3D, EIF3E, ELF1, ELOC, EMC3, EMC4, EMC6, ENOX2, ERP44, FAM161A, FAU, FBXL14, FBXL20, FBXO22, FDX1, FKBP1A, FOS, FOXG1, FUCA1, FUNDC1, FXYD1, G3BP1, GAPDHS, GAR1, GATA2, GATAD2B, GATD3, GCSH, GNL2, GOLGA7, GPI, GPX1, GRIA4, GRIN2B, GSR, GSTP1, H2AZ2, HACD4, HBA1, HIPK3, HNRNPR, HSPE1, ID1, ID3, IFI27, IFT74, IGSF9B, INPP5B, IRX2, ISCU, IST1, ITGAV, ITSN1, JKAMP, JPT2, KATNB1, KCNC3, KCNN3, KGD4, KHNYN, KIAA1191, KIF13B, KLF2, LAMP1, LAMTOR3, LCAT, LENEP, LIM2, LIN52, LRIG3, LRP1B, LRRCC1, LRRK2, LSM3, LYRM4, LZTS1, MAGI3, MAP3K12, MAP3K13, MBL2, MEFV, MEX3B, MGST1, MMGT1, MMP14, MOB1B, MOB4, MORC2, MPC1, MRPL13, MRPL35, MRPL54, MRPL55, MRPS18C, MRPS2, MT-ATP6, MTERF3, MTHFD2, MTUS1, MYCBP, MYLIP, NCLN, NDRG3, NDUFA1, NDUFA10, NDUFA5, NDUFA7, NDUFAB1, NDUFAF5, NDUFB2, NDUFS3, NDUFS4, NDUFV2, NFATC1, NFYB, NHP2, NMBR, NRARP, NRN1L, OCM, OLFM2, OSBP, PACSIN2, PBX1, PCNT, PCSK1, PDCD10, PDE4B, PDRG1, PER3, PFDN6, PFKFB4, PHLDB1, PIP5K1C, PLA2G15, PLPP7, PLXNA3, PMCH, POGZ, PPARGC1A, PPARGC1B, PPFIA1, PRDX1, PRICKLE1, PRKAR1A, PRRC2B, PRSS1, PRSS2, PRSS27, PSMA6, PTGFRN, PTGR1, PTGS2, PUM1, RAB11FIP4, RAB1B, RACK1, RBM33, RERE, RFC3, RHBG, RHOA, RIMS1, RIMS3, RLN3, RNASEK, RNASET2, RNF185, RNF7, ROMO1, RPL12, RPL13A, RPL22, RPL27, RPL38, RPL5, RPL7A, RPL7L1, RPL8, RPS12, RPS13, RPS16, RPS20, RPS21, RPS26, RPS3, RPS4X, RSL24D1, S100A10, S100A4, SBNO2, SCD, SCN1B, SEC61G, SELENOF, SELENOT, SEMA6B, SEPHS2, SEPSECS, SEZ6L, SFXN4, SHQ1, SIDT2, SKIL, SLC24A3, SLC25A22, SLC39A10, SLC39A9, SLC49A4, SLC4A10, SLIT1, SMIM13, SMIM14, SMIM7, SNCB, SNRNP40, SNRPN, SOBP, SOX9, SP1, SPOUT1, SRSF3, SSR1, SSR3, SST, ST8SIA6, STEAP4, SUN1, SYNE1, TACR3, TCF7, TENM1, TIMM10, TLK1, TM2D2, TMEM141, TMEM147, TMEM167A, TMEM167B, TMEM33, TMUB1, TNFAIP6, TNFRSF10B, TNS1, TOMM6, TPP1, TPRA1, TRERF1, TRIM3, TRMT112, TRPS1, TSEN54, TSPAN18, TSPAN3, TSR2, TUBA1A, TUBA1C, TUBA4A, TULP3, TUT7, TXLNA, TXN2, TYRP1, UBALD1, UBE2B, UBE2N, UBL7, UNC13A, UNC5B, USF2, USP12, UTRN, VDAC2, VWA8, WBP1, WDFY3, WDR59, ZBTB14, ZBTB7B, ZDHHC15, ZEB1, ZEB2, ZFYVE16, ZIC2, ZMYM2, ZNF706
Column: elife-69795-fig5-data2.xlsx-Annotations_MTZO_CBEO-Gene_Symbol
Caption: GO analysis.-CBE/control vs MTZ/control annotations.-CBE/control vs MTZ/control pathway enrichment. -CBE+ olm/CBE vs MTZ+ olm/MTZ annotations. -CBE+ olm/CBE vs MTZ+ olm/MTZ pathway enrichment

Paper: PMC8457844
